Gene lists read by software from the paper's tables and supplementary files (Rummagene). Names were converted to human gene symbols, whatever the organism studied; row order is not kept.

Genes (15): ERCC6 NR5A1 SF1 SOHLH2 WT1 FSHR AFF2 MCM8 CYP19A1 FIGLA PGRMC1 FMR1 INHA SOHLH1 GDF9
Column: ijms-22-02594.nxml--Genes
Caption: are necessary to find out the connection between occurrence of POI and genetic factors (**Table 1**)  Genetic causes of premature ovarian insufficiency (POI)Turner syndromeFMR1FMR2PGRMC1BMPGDF9FIGLALHRFSHRFOXLFOX03SOHLH1SOHLH2NR5A1WT1MCM8CSB-PGBD3INHAERαSF1ERβCYP19A1

Paper: PMC7961833
